Paper: PMC6162346
Source: Rummagene, which extracts columns of genes from supplementary tables. Genes are given as human symbols even where the study used another organism, and not in the table's order.

Column: main.nxml--REAGENT_or_RESOURCE
Caption: Recombinant ProteinsUbiquitin MonomerHOIPITCHMDM2UBE1UBA6UBE2AUBE2BUBE2CUBE2D1UBE2D2UBE2D3UBE2D4UBE2E1UBE2E2UBE2E3UBE2G1UBE2G2UBE2HUBE2J1UBE2J2UBE2KUBE2L3UBE2NUBE2OUBE2Q1UBE2Q2UBE2R1UBE2R2UBE2SUBE2TUBE2V1UBE2WUBE2ZChemicals2,5-DihydroxyacetophenoneClomipramineBendamustineGliotoxinBAY-11-7082PYR-41PR-619Compound library of 1430 FDA approved drugs
Genes (33): CDC34, ITCH, MDM2, RNF31, UBA1, UBA6, UBE2A, UBE2B, UBE2C, UBE2D1, UBE2D2, UBE2D3, UBE2D4, UBE2E1, UBE2E2, UBE2E3, UBE2G1, UBE2G2, UBE2H, UBE2J1, UBE2J2, UBE2K, UBE2L3, UBE2N, UBE2O, UBE2Q1, UBE2Q2, UBE2R2, UBE2S, UBE2T, UBE2V1, UBE2W, UBE2Z
